Paper: PMC13718457
Gene lists read by software from the paper's tables and supplementary files (Rummagene). Names were converted to human gene symbols, whatever the organism studied; row order is not kept.

Column: HEM3-10-e70495-s001.docx-3-Gene
Genes (15): ASXL1, DNMT3A, EED, ETV6, KDM6A, KMT2A, NF1, NOTCH1, PHF6, PPM1D, RAD21, SF3B1, STAG2, TET2, TP53

Column: HEM3-10-e70495-s001.docx-6-CH_driver_gene
Genes (16): ASXL1, BCOR, CUX1, DNMT3A, GNB1, IDH2, JAK2, KIT, PPM1D, RUNX1, SETBP1, SF3B1, STAG2, STAT3, TET2, TSC2
